Paper: PMC10657829 (part 1 of 3)
Source: Rummagene, which extracts columns of genes from supplementary tables. Genes are given as human symbols even where the study used another organism, and not in the table's order.

Column: Table_2.xlsx-S1-Unnamed_1
Caption: the synergistic interaction of the six botanicals with the gut microbiota Figure 5 ; **Additional File 2: Table S1**  Click here for additional data file
Genes (1254): ABAT, ABCB1, ABCB11, ABCC1, ABCC2, ABCC3, ABCC4, ABCC8, ABCC9, ABCG2, ABL1, ACACB, ACE, ACE2, ACER2, ACHE, ACKR3, ACLY, ACMSD, ACP1, ACP3, ACVR2A, ACVR2B, ACVRL1, ADA, ADAM12, ADAMTS4, ADAMTS5, ADCY5, ADH1A, ADH1B, ADH1C, ADH5, ADH7, ADK, ADORA1, ADORA2A, ADORA3, ADRA2B, ADRA2C, ADRB1, ADRB2, ADRB3, ADSS2, AGBL2, AGER, AGL, AHR, AKR1A1, AKR1B1, AKR1B10, AKR1C1, AKR1C2, AKR1C3, AKR1C4, AKT1, AKT1S1, AKT2, AKT3, ALB, ALDH1A1, ALDH1A2, ALDH1A3, ALDH1B1, ALDH2, ALDH3A1, ALDH5A1, ALK, ALOX12, ALOX15, ALOX15B, ALOX5, ALPG, ALPI, ALPL, AMDHD2, AMPD2, AMY1A, AMY2A, ANPEP, ANTXR2, AOC1, AOC2, AOC3, APEX1, APH1A, APH1B, APOBEC3A, APOBEC3G, APP, AR, ARG1, ARG2, ASAH1, ASIC3, ATG4B, ATIC, ATP12A, AURKB, AURKC, AVPR1A, AVPR2, AXL, B4GALT1, BACE1, BAD, BAZ2A, BBOX1, BCHE, BCL2A1, BCL2L2, BCL6, BHMT, BHMT2, BMP1, BMP4, BRAF, BRCA1, BRS3, C3AR1, C9, CA1, CA12, CA13, CA14, CA2, CA3, CA4, CA5A, CA5B, CA6, CA7, CA9, CACNA1A, CACNA1D, CACNA1G, CACNA1H, CACNA1I, CACNA1S, CACNB1, CACNG8, CAD, CALM1, CAMK2A, CAMK2B, CAMK2D, CAMK4, CAMKK2, CAPN1, CAPN2, CAPNS1, CARM1, CASP1, CASP10, CASP14, CASP3, CASP4, CASP5, CASP6, CASP7, CASP8, CASP9, CASR, CBR1, CBS, CBX4, CBX7, CCKAR, CCKBR, CCNA2, CCNC, CCNT1, CCR2, CCR4, CCR8, CCR9, CD22, CD38, CD4, CD69, CD81, CDA, CDC25A, CDC25B, CDC25C, CDC42, CDC42BPA, CDC42BPB, CDC45, CDK1, CDK13, CDK14, CDK15, CDK18, CDK5, CDK5R1, CDK6, CDK8, CDK9, CDKL5, CDYL2, CELA1, CERT1, CES1, CES2, CFB, CFTR, CHAT, CHEK1, CHIA, CHRM1, CHRM2, CHRM3, CHRM4, CHRM5, CHRNA1, CHRNA10, CHRNA3, CHRNA4, CHRNA5, CHRNA7, CHRNA9, CHRNB1, CHRNB2, CHRNB4, CHRND, CHRNG, CILK1, CISD1, CLK1, CMA1, CNOT7, CNR1, CNR2, COMT, COXFA4, COXFA4L2, CPA1, CPA3, CPB1, CPB2, CPM, CPN1, CPT2, CRACR2A, CREB1, CREBBP, CRYAB, CSK, CSNK1A1L, CSNK2A1, CSNK2A2, CSNK2B, CTBP2, CTDSP1, CTH, CTRB1, CTRC, CTSA, CTSB, CTSC, CTSD, CTSE, CTSG, CTSH, CTSK, CTSL, CTSS, CTSV, CXCL12, CXCL8, CXCR1, CXCR3, CYCS, CYP11B1, CYP11B2, CYP17A1, CYP19A1, CYP1A1, CYP1A2, CYP1B1, CYP24A1, CYP26A1, CYP26B1, CYP2A6, CYP2B6, CYP2C19, CYP2C8, CYP2C9, CYP2D6, CYP3A4, CYP4F2, CYP51A1, CYSLTR1, CYSLTR2, DAGLA, DAO, DAPK1, DAPK2, DBH, DDAH1, DDO, DDOST, DHCR24, DHCR7, DHFR, DHODH, DLG4, DNM1, DNPEP, DNTT, DPP4, DPP7, DPP8, DPP9, DPYD, DRD1, DRD2, DRD3, DRD4, DRD5, DSTYK, DUSP22, DUSP3, DYRK1A, DYRK1B, DYRK3, EBP, EBPL, ECE1, EDNRA, EDNRB, EEF1A1, EEF1A2, EGFR, EGLN1, EGLN2, EGLN3, EIF4A3, EIF4H, ELANE, ELAVL1, ELAVL3, ENPEP, ENPP2, EP300, EPHA1, EPHA2, EPHA3, EPHA4, EPHA5, EPHA6, EPHA7, EPHA8, EPHB1, EPHB2, EPHB3, EPHB6, EPHX1, EPHX2, EPOR, ERAP1, ERAP2, ERCC1, ERCC4, ERCC5, ERN1, ESR1, ESR2, ESRRA, ESRRB, ESRRG, EZR, F10, F11, F12, F13A1, F2, F3, F7, FAAH, FAAH2, FABP1, FABP3, FABP4, FABP5, FADS1, FAP, FCER2, FDFT1, FDPS, FEN1, FFAR1, FFAR4, FGF1, FGF2, FKBP1A, FLT3, FNTA, FNTB, FOLH1, FOLR1, FOLR2, FOS, FPGS, FPR1, FPR2, FSHR, FTO, FUCA1, FURIN, FUT4, FUT7, FYN, G6PC1, G6PD, GAA, GABBR1, GABBR2, GABRA1, GABRA2, GABRA3, GABRA4, GABRA5, GABRA6, GABRB1, GABRB2, GABRB3, GABRD, GABRG2, GABRQ, GABRR1, GALE, GALR1, GANC, GAPDH, GART, GBA1, GCLC, GDA, GFER, GFPT1, GGH, GGPS1, GHSR, GJB2, GLA, GLB1, GLI1, GLI2, GLO1, GLRA3, GLRB, GLS, GNAI1, GNAI3, GNAO1, GNB1, GNG2, GNPAT, GPBAR1, GPR139, GPR142, GPR17, GPR174, GPR18, GPR183, GPR34, GPR35, GPR55, GPR84, GPR88, GRB2, GRIA1, GRIA2, GRIA3, GRIA4, GRIK1, GRIK2, GRIK3, GRIK5, GRIN1, GRIN2B, GRIN2C, GRIN2D, GRK6, GRM1, GRM2, GRM3, GRM4, GRM6, GRM8, GRPR, GSAP, GSK3B, GSR, GSTA1, GSTA2, GSTK1, GSTM1, GSTO1, GSTP1, GUSB, H1-0, HAGH, HAO1, HCAR2, HCAR3, HCK, HCN4, HCRTR1, HCRTR2, HDAC1, HDAC10, HDAC11, HDAC2, HDAC3, HDAC4, HDAC5, HDAC6, HDAC7, HDAC8, HDAC9, HEXA, HEXB, HGFAC, HIF1A, HIF1AN, HK1, HK2, HKDC1, HLA-A, HMGB1, HMGCR, HMOX1, HNF4A, HPGD, HPGDS, HPN, HPRT1, HPSE, HRAS, HRH2, HRH4, HSD11B2, HSD17B1, HSD17B14, HSD17B2, HSD17B3, HSP90AA1, HSP90B1, HSPA1A, HSPA5, HSPD1, HSPE1, HTR1A, HTR1B, HTR1D, HTR1E, HTR1F, HTR2A, HTR2B, HTR2C, HTR4, HTR5A, HTR6, HTT, IARS1, ICMT, IDE, IDO1, IGF1R, IGF2R, IGFBP1, IGFBP2, IGFBP3, IGFBP4, IGFBP5, IGFBP6, IKBKG, IL1B, IL2, IL2RA, IL6, IL6ST, IMPDH1, IMPDH2, INSR, ITGA2, ITGA2B, ITGA4, ITGA5, ITGAV, ITGB1, ITGB3, ITGB5, ITGB7, ITGB8, JUN, KAT2A, KAT2B, KAT8, KCNA1, KCNA2, KCNA3, KCNA5, KCNB1, KCND3, KCNJ11, KCNK3, KCNK9, KCNMA1, KCNN4, KCNQ2, KDM1A, KDM2A, KDM2B, KDM3A, KDM4A, KDM4B, KDM4C, KDM4D, KDM4E, KDM5A, KDM5B, KDM5C, KDM6B, KDM7A, KDR, KEAP1, KIF11, KIF20A, KIF20B, KISS1R, KLF5, KLK1, KLK14, KLK2, KLK3, KLK4, KLK5, KLK6, KLK7, KLK8, KLKB1, KMO, KYAT3, KYNU, L3MBTL3, LANCL2, LAP3, LARS1, LCK, LDHA, LDHB, LDLR, LGALS1, LGALS3, LGALS4, LGALS7, LGALS7B, LGALS8, LGALS9, LGMN, LHCGR, LIG1, LIPA, LNPEP, LOX, LOXL2, LOXL3, LOXL4, LPAR1, LPAR2, LPAR3, LPAR4, LPAR5, LPAR6, LPL, LRP6, LTA4H, LTB4R, LTB4R2, LY96, LYPLA1, LYPLA2, MAG, MAGI3, MAK, MAOA, MAOB, MAP2K1, MAP2K6, MAP2K7, MAP3K7, MAPK1, MAPK14, MAPK8, MAPK9, MAPT, MARS1, MAX, MB, MBOAT4, MBTD1, MC1R, MC3R, MC4R, MC5R, MCL1, MDH1, MDH2, MDM4, ME1, MEP1B, MET, METAP1, METAP2, MGAM, MGLL, MIF, MITF, MLYCD, MME, MMEL1, MMP1, MMP10, MMP11, MMP12, MMP13, MMP14, MMP15, MMP16, MMP17, MMP2, MMP25, MMP26, MMP3, MMP7, MMP8, MMP9, MNAT1, MPC2, MPEG1, MPG, MPL, MPO, MT-ND1, MT-ND2, MT-ND3, MT-ND4, MT-ND4L, MT-ND5, MT-ND6, MTHFD2, MTNR1A, MTNR1B, MTR, MVD, MYLK, MYOC, NAAA, NAALAD2, NAE1, NAMPT, NCEH1, NCOA1, NCOR1, NCOR2, NCSTN, NDUFA1, NDUFA10, NDUFA11, NDUFA12, NDUFA13, NDUFA2, NDUFA3, NDUFA5, NDUFA6, NDUFA7, NDUFA8, NDUFA9, NDUFAB1, NDUFAF1, NDUFAF2, NDUFAF3, NDUFAF4, NDUFB1, NDUFB10, NDUFB11, NDUFB2, NDUFB3, NDUFB4, NDUFB5, NDUFB6, NDUFB7, NDUFB8, NDUFB9, NDUFC1, NDUFC2, NDUFS1, NDUFS2, NDUFS3, NDUFS4, NDUFS5, NDUFS6, NDUFS7, NDUFS8, NDUFV1, NDUFV2, NDUFV3, NEK2, NEK6, NEU3, NFE2L2, NFKB1, NGFR, NLRP1, NLRP3, NMBR, NMUR1, NMUR2, NOD1, NOD2, NOS1, NOS2, NOS3, NOX1, NOX4, NPC1, NPC1L1, NPEPPS, NPFFR1, NPFFR2, NPPA, NPR1, NPR3, NPY1R, NPY4R, NPY5R, NQO1, NQO2, NR0B1, NR0B2, NR1H2, NR1H3, NR1H4, NR3C1, NR3C2, NR4A1, NR4A2, NR5A1, NSD2, NTSR1, NUAK1, ODC1, OGA, OPRD1, OPRK1, OPRM1, OTC, OXER1, P2RX1, P2RX4, P2RY10, P2RY12, P2RY14, P4HA1, P4HB, P4HTM, PADI1, PADI2, PADI3, PADI4, PADI6, PAFAH1B2, PAK1, PAK4, PAM, PAOX, PARP1, PARP10, PARP12, PARP14, PARP15, PARP16, PARP3, PARP4, PASK, PCNA, PCSK1, PCSK2, PCSK5, PCSK6, PCSK7, PDCD4, PDE4B, PDE4D, PDE5A, PDE6A, PDGFRA, PDK1, PDK3, PDK4, PEPD, PFKFB3, PFKFB4, PGAM1, PGD, PGF, PGGT1B, PHF8, PHGDH, PHLPP2, PI4KA, PIK3C2A, PIK3CG, PIK3R1, PIM1, PIM3, PIN1, PIN4, PIP5K1C, PIR, PKM, PKN1, PLA2G10, PLA2G1B, PLA2G2A, PLA2G2C, PLA2G2D, PLA2G2E, PLA2G2F, PLA2G4A, PLA2G4B, PLA2G5, PLA2G7, PLAA, PLAT, PLAU, PLAUR, PLCG1, PLCG2, PLEC, PLG, PNP, PNPO, POLA1, POLB, POLH, POLI, POLK, POLL, POLM, PON1, PPARA, PPARD, PPARG, PPIA, PPIB, PPID, PPIG, PPM1B, PREP, PRKAA1, PRKAA2, PRKAB1, PRKAB2, PRKAG1, PRKCA, PRKCB, PRKCE, PRKCG, PRKCH, PRKD1, PRKD2, PRKG2, PRKX, PRNP, PRSS1, PRSS3, PRSS8, PRTN3, PSEN1, PSEN2, PSENEN, PSMA1, PSMA2, PSMA3, PSMA4, PSMA5, PSMA6, PSMA7, PSMA8, PSMB1, PSMB10, PSMB11, PSMB2, PSMB3, PSMB4, PSMB5, PSMB6, PSMB7, PSMB8, PSMB9, PSMD14, PTAFR, PTGDR2, PTGER1, PTGER2, PTGER3, PTGER4, PTGES, PTGFR, PTGIR, PTGS1, PTGS2, PTK2, PTPN1, PTPN11, PTPN12, PTPN13, PTPN2, PTPN22, PTPN6, PTPN7, PTPN9, PTPRA, PTPRB, PTPRC, PTPRF, PTPRG, PTPRS, PYGB, PYGL, PYGM, QDPR, QPCTL, QRFPR, QTRT1, RAD51, RAPGEF4, RARA, RARB, RARG, RASGRP1, RBP4, RCE1, RCOR3, RELA, REN, RGS8, RHOA, RIPK1, RNASEH1, RNPEP, RORA, RPA1, RPS27, RPS6KA3, RPS6KA4, RPS6KB2, RRM1, RUVBL1, RXFP2, RXRA, RXRB, RXRG, S100B, S1PR1, S1PR2, S1PR3, S1PR4, S1PR5, SCN2A, SCN4A, SCN5A, SCNN1A, SELE, SELL, SELP, SENP1, SENP6, SENP7, SENP8, SERPINA6, SERPINC1, SERPINE1, SGK1, SGK2, SGMS2, SHBG, SHC1, SHH, SI, SIGMAR1, SIRT1, SIRT2, SIRT3, SIRT5, SLC10A1, SLC10A2, SLC12A2, SLC13A2, SLC13A3, SLC13A5, SLC15A1, SLC15A2, SLC16A3, SLC18A2, SLC18A3, SLC19A1, SLC1A1, SLC1A2, SLC1A3, SLC1A5, SLC22A1, SLC22A12, SLC22A3, SLC22A6, SLC22A8, SLC25A20, SLC28A3, SLC2A1, SLC2A4, SLC37A4, SLC46A1, SLC47A1, SLC47A2, SLC5A1, SLC5A2, SLC5A4, SLC6A11, SLC6A12, SLC6A2, SLC6A3, SLC6A4, SLC6A5, SLC6A7, SLC7A11, SLC7A5, SLC8A1, SLC8B1, SLC9A1, SLCO1B1, SLCO2A1, SLCO4C1, SMAD3, SMARCA2, SMPD2, SNCA, SOAT1, SPHK1, SPPL2A, SPR, SPSB2, SPTLC1, SPTLC2, SRD5A1, SRD5A2, SREBF2, SSTR1, SSTR2, SSTR3, SSTR4, SSTR5, ST14, ST3GAL1, ST3GAL3, ST6GAL1, STAMBP, STAT1, STAT3, STAT6, STK11, STK17B, STK3, STK32A, STS, SYK, TAAR1, TAAR5, TAB1, TACR1, TACR2, TACR3, TAOK3, TAS1R1, TAS2R14, TAS2R31, TBXA2R, TBXAS1, TCF4, TDO2, TDP1, TDP2, TERT, TGM2, TH, THRA, THRB, TLR1, TLR2, TLR4, TLR8, TLR9, TMEM97, TMPRSS11D, TMPRSS15, TMPRSS6, TNFRSF1A, TNKS, TNKS2, TNNC1, TNNI3, TNNT2, TOP1, TOP2A, TPH1, TPH2, TPMT, TPSAB1, TRHDE, TRPM2, TRPM5, TRPM8, TRPV1, TSPO, TTR, TUBB1, TXNRD1, TYMS, TYR, UBA1, UCHL1, UGT2B7, UMPS, UQCRB, USP4, USP5, UTS2R, VDR, VEGFA, VHL, VIPR2, VRK2, WEE1, XDH, XIAP, XPNPEP1, XPNPEP2, XPO1, YARS1, YWHAG

Column: Table_2.xlsx-S1-Unnamed_2
Caption: the synergistic interaction of the six botanicals with the gut microbiota Figure 5 ; **Additional File 2: Table S1**  Click here for additional data file
Genes (945): AADAT, AAK1, ABAT, ABCB1, ABCB11, ABCC1, ABCC9, ABCG2, ABL1, ACACB, ACE, ACE2, ACHE, ACLY, ACP1, ACP3, ACVRL1, ADAM12, ADAM17, ADCY1, ADCY10, ADCY5, ADK, ADORA1, ADORA2A, ADORA2B, ADORA3, ADRA1A, ADRA1B, ADRA1D, ADRA2A, ADRA2B, ADRA2C, ADRB1, ADRB2, ADRB3, AGTR1, AGTR2, AHCY, AHR, AKR1A1, AKR1B1, AKR1B10, AKR1C1, AKR1C2, AKR1C3, AKR1C4, AKT1, AKT2, ALB, ALDH2, ALK, ALOX12, ALOX15, ALOX15B, ALOX5, ALOX5AP, ALPG, ALPL, AMPD2, AMPD3, AMY1A, ANPEP, AOC3, APEX1, APH1A, APH1B, APP, AR, ARG1, ASF1A, ATIC, ATP12A, ATP1A1, ATP6AP1, AURKA, AURKB, AVPR1A, AVPR1B, AVPR2, AXL, BACE1, BAD, BBOX1, BCAT2, BCHE, BCL2, BCL2A1, BCL2L1, BDKRB1, BLK, BMP1, BMX, BRAF, BRD4, BRD9, BRS3, BTK, C5AR1, CA1, CA12, CA13, CA14, CA2, CA3, CA4, CA5A, CA5B, CA6, CA7, CA9, CACNA1H, CACNA2D1, CALCA, CALM1, CAMK2B, CAMKK2, CAPN1, CAPN2, CASP1, CASP2, CASP3, CASP6, CASP7, CASP8, CASR, CBR1, CBX7, CCKAR, CCKBR, CCNA1, CCNA2, CCNB1, CCNB2, CCNB3, CCND1, CCND2, CCND3, CCNE1, CCNE2, CCNH, CCNT1, CCR1, CCR2, CCR4, CCR5, CCR8, CCR9, CD38, CD81, CDC25A, CDC25B, CDC25C, CDC45, CDK1, CDK2, CDK3, CDK4, CDK5, CDK5R1, CDK6, CDK7, CDK9, CERT1, CES1, CES2, CFTR, CHEK1, CHEK2, CHIA, CHRM1, CHRM2, CHRM3, CHRNA3, CHRNA4, CHRNA7, CHRNB2, CHRNB4, CISD1, CLK1, CLK2, CLK3, CLK4, CMA1, CNOT7, CNR1, CNR2, COMT, COQ8B, CPA1, CPA3, CPB1, CPB2, CPN1, CPT1A, CPT1B, CREBBP, CRHR1, CSF1R, CSK, CSNK1A1, CSNK1D, CSNK1G1, CSNK1G2, CSNK2A1, CSNK2A2, CTBP2, CTNNB1, CTRC, CTSA, CTSB, CTSD, CTSG, CTSK, CTSL, CTSS, CTSV, CXCL8, CXCR1, CXCR2, CYP11B1, CYP11B2, CYP17A1, CYP19A1, CYP1A1, CYP1A2, CYP1B1, CYP24A1, CYP26A1, CYP26B1, CYP27A1, CYP2A6, CYP2C19, CYP2C9, CYP2D6, CYP3A4, CYP51A1, CYSLTR1, DAO, DAPK1, DAPK3, DBH, DCTPP1, DDO, DGAT1, DHFR, DHODH, DLG4, DNM1, DNMT1, DNMT3B, DPP7, DRD1, DRD2, DRD3, DRD4, DRD5, DUSP3, DUT, DYRK1A, DYRK1B, DYRK2, ECE1, EDNRA, EDNRB, EGFR, EGLN1, EGLN3, EIF2AK2, EIF2AK3, EIF4E, ELANE, ENPEP, ENPP2, EP300, EPHA1, EPHA2, EPHA3, EPHA4, EPHA5, EPHA6, EPHA7, EPHA8, EPHB1, EPHB2, EPHB3, EPHB4, EPHX1, EPHX2, ERBB2, ERBB4, ERN1, ESR1, ESR2, ESRRA, ESRRB, ESRRG, EZH2, EZR, F10, F12, F13A1, F2, F2R, F3, F9, FAAH, FABP1, FABP2, FABP3, FABP4, FABP5, FAP, FARS2, FASN, FBP1, FCER2, FDFT1, FDPS, FEN1, FFAR1, FFAR4, FGF1, FGF2, FGFR1, FGFR2, FGFR3, FGFR4, FGR, FKBP1A, FKBP1B, FKBP4, FKBP5, FLT1, FLT3, FLT4, FNTA, FNTB, FOLH1, FOLR1, FOLR2, FPGS, FTO, FUCA1, FURIN, FUT4, FUT7, FYN, G6PD, GAA, GABBR1, GABBR2, GABRA1, GABRA2, GABRA3, GABRA5, GABRA6, GABRB2, GABRB3, GABRG2, GABRR1, GAK, GAPDH, GART, GBA1, GBA2, GCG, GCGR, GCK, GDA, GFPT1, GHSR, GIPR, GLI1, GLI2, GLO1, GLRA1, GLRA2, GLUL, GNPAT, GNRHR, GPBAR1, GPER1, GPR18, GPR35, GPR55, GPR84, GRB2, GRIA1, GRIA2, GRIA4, GRIK1, GRIK2, GRIK3, GRIK5, GRIN1, GRIN2A, GRK2, GRK6, GRM1, GRM2, GRM3, GRM4, GRM5, GRM6, GRM7, GRM8, GSK3A, GSK3B, GSR, GSTK1, GUSB, GYS1, HAO1, HCAR2, HCAR3, HCK, HDAC1, HDAC11, HDAC2, HDAC3, HDAC4, HDAC5, HDAC6, HDAC7, HDAC8, HDAC9, HIF1A, HLA-A, HMGCR, HNF4A, HPGD, HPSE, HRH1, HRH2, HRH3, HRH4, HSD11B1, HSD11B2, HSD17B1, HSD17B14, HSD17B2, HSD17B3, HSP90AA1, HSP90AB1, HSP90B1, HSPA1A, HTR1A, HTR1B, HTR1D, HTR1E, HTR2A, HTR2B, HTR2C, HTR3A, HTR4, HTR5A, HTR6, HTR7, HTT, ICAM1, ICMT, IDO1, IGF1R, IGFBP1, IGFBP2, IGFBP3, IGFBP4, IGFBP5, IGFBP6, IKBKB, IKBKE, IL2, IL6, IL6ST, ILK, IMPDH1, IMPDH2, INSR, INSRR, IRAK4, ITGA1, ITGA2, ITGA2B, ITGA4, ITGAL, ITGAV, ITGB1, ITGB2, ITGB3, ITGB7, ITK, JAK1, JAK2, JAK3, JUN, KAT2B, KCNA3, KCNA5, KCNE1, KCNH2, KCNJ3, KCNJ5, KCNJ6, KCNMA1, KCNN4, KCNQ1, KDM1A, KDM2A, KDM2B, KDM3A, KDM4A, KDM4C, KDM4D, KDM4E, KDM5A, KDM5B, KDM5C, KDM6B, KDR, KIF11, KIT, KLK1, KLK2, KLK3, KMO, KYAT3, KYNU, LAP3, LCK, LDHA, LDHB, LGALS3, LGALS4, LGALS7, LGALS8, LGMN, LIPA, LNPEP, LRRK2, LTA4H, LTB4R, LYN, LYPLA1, LYPLA2, MAG, MALT1, MAOA, MAOB, MAP2K1, MAP2K2, MAP2K3, MAP2K4, MAP3K14, MAP3K7, MAP3K8, MAPK1, MAPK10, MAPK14, MAPK15, MAPK3, MAPK8, MAPK9, MAPKAPK2, MAPKAPK5, MAPT, MBD2, MCL1, MDM2, MDM4, MELK, MERTK, MET, METAP1, MGAM, MGLL, MIF, MKNK1, MKNK2, MME, MMP1, MMP10, MMP12, MMP13, MMP14, MMP15, MMP16, MMP2, MMP3, MMP7, MMP8, MMP9, MPEG1, MPG, MPI, MPO, MST1R, MT-ND4, MTNR1A, MTNR1B, MTOR, MYLK, NAAA, NAE1, NAMPT, NCSTN, NEK1, NEK2, NEK6, NEU2, NEU3, NEU4, NFE2L2, NGFR, NLRP3, NMUR2, NOS1, NOS2, NOS3, NOTUM, NOX1, NOX4, NPC1L1, NPY5R, NQO2, NR0B2, NR1H2, NR1H3, NR1H4, NR1I2, NR1I3, NR3C1, NR3C2, NR4A1, NTRK1, NTRK2, NTRK3, NUAK1, NUDT1, OAT, ODC1, OPRD1, OPRK1, OPRL1, OPRM1, OXER1, OXSR1, OXTR, P2RX3, P2RY12, P4HTM, PABPC1, PAM, PARP1, PARP10, PARP15, PARP2, PCSK7, PDCD4, PDE10A, PDE2A, PDE3A, PDE3B, PDE4A, PDE4B, PDE4C, PDE4D, PDE5A, PDE7A, PDE8B, PDE9A, PDF, PDGFRA, PDGFRB, PDK1, PDPK1, PEPD, PER2, PFKFB3, PGA5, PGC, PGD, PGF, PGGT1B, PGR, PHF8, PHLPP2, PI4KB, PIK3C2B, PIK3C2G, PIK3CA, PIK3CB, PIK3CD, PIK3CG, PIK3R1, PIM1, PIM2, PIM3, PIN1, PIP4K2C, PIP5K1C, PITRM1, PKN1, PLA2G10, PLA2G1B, PLA2G2A, PLA2G4A, PLA2G5, PLA2G7, PLAA, PLAT, PLAU, PLEC, PLG, PLK1, PLK4, PNMT, PNP, POLA1, POLB, PON1, PPARA, PPARD, PPARG, PPIA, PPM1A, PPP1CA, PPP5C, PRCP, PREP, PRKAB1, PRKACA, PRKCA, PRKCB, PRKCD, PRKCE, PRKCG, PRKCH, PRKCQ, PRKD1, PRKD3, PRKDC, PRSS1, PSEN1, PSEN2, PSENEN, PSMB1, PSMB10, PSMB2, PSMB5, PTAFR, PTGDR, PTGDR2, PTGER1, PTGER2, PTGER3, PTGER4, PTGES, PTGES2, PTGFR, PTGIR, PTGS1, PTGS2, PTK2, PTK2B, PTK6, PTPA, PTPN1, PTPN11, PTPN2, PTPN22, PTPN6, PTPRA, PTPRC, PTPRF, PTPRS, PYGB, PYGL, PYGM, QDPR, QPCT, QPCTL, RAF1, RARA, RARB, RARG, RASGRP1, RBP4, RCOR1, RELA, REN, RET, RIPK2, RNPEP, ROCK1, ROCK2, RORA, RORB, RORC, ROS1, RPS6KA1, RPS6KA3, RPS6KA5, RPS6KB1, RXRA, RXRB, RXRG, S1PR1, S1PR2, SAE1, SCARB1, SCD, SCN5A, SCN9A, SELE, SELL, SELP, SERPINA6, SERPINE1, SERPINH1, SF3B3, SFRP1, SGK1, SHBG, SHH, SI, SIGMAR1, SIRT1, SIRT2, SIRT3, SLC10A2, SLC15A1, SLC16A1, SLC16A3, SLC18A3, SLC19A1, SLC1A1, SLC1A2, SLC22A12, SLC22A2, SLC22A6, SLC25A20, SLC29A1, SLC2A1, SLC46A1, SLC47A1, SLC47A2, SLC5A1, SLC5A2, SLC5A4, SLC6A1, SLC6A11, SLC6A12, SLC6A13, SLC6A2, SLC6A3, SLC6A4, SLC6A9, SLC7A5, SLC9A1, SLCO1B1, SMARCA2, SMO, SNCA, SORD, SQLE, SRC, SRD5A1, SRD5A2, SSTR1, SSTR2, SSTR3, SSTR4, SSTR5, ST3GAL3, ST6GAL1, STAT1, STAT3, STK16, STK26, STK3, STS, SYK, TAAR1, TACR1, TACR2, TAS2R31, TBK1, TBXA2R, TBXAS1, TDO2, TDP1, TEK, TERT, TGFBR1, TGM2, TH, THRA, THRB, TIE1, TLR4, TLR9, TNF, TNK2, TNKS, TNKS2, TNNC1, TNNI3, TNNT2, TOP1, TOP2A, TP53, TPMT, TPO, TRPA1, TRPM6, TRPM8, TRPV1, TRPV3, TRPV4, TTK, TTL, TTR, TUBB1, TUBB3, TXK, TYK2, TYMP, TYMS, TYR, TYRO3, UBA2, UGCG, UGT2B7, UPP1, UTS2R, VCP, VDR, VEGFA, WEE1, XDH, XIAP, YES1, YWHAG, ZAP70

Column: Table_2.xlsx-S1-Unnamed_3
Caption: the synergistic interaction of the six botanicals with the gut microbiota Figure 5 ; **Additional File 2: Table S1**  Click here for additional data file
Genes (667): ABAT, ABCB1, ABCB11, ABCC1, ABCC9, ABCG2, ABL1, ACACB, ACE, ACE2, ACHE, ACLY, ACP1, ACVRL1, ADAM12, ADCY5, ADK, ADORA1, ADORA2A, ADORA3, ADRA2B, ADRA2C, ADRB1, ADRB2, ADRB3, AHR, AKR1A1, AKR1B1, AKR1B10, AKR1C1, AKR1C2, AKR1C3, AKR1C4, AKT1, AKT2, ALB, ALDH2, ALK, ALOX12, ALOX15, ALOX15B, ALOX5, ALPG, ALPL, AMPD2, AMY1A, ANPEP, AOC3, APEX1, APH1A, APH1B, APP, AR, ARG1, ATIC, ATP12A, AURKB, AVPR1A, AVPR2, AXL, BACE1, BAD, BBOX1, BCHE, BCL2A1, BMP1, BRAF, BRS3, CA1, CA12, CA13, CA14, CA2, CA3, CA4, CA5A, CA5B, CA6, CA7, CA9, CACNA1H, CALM1, CAMK2B, CAMKK2, CAPN1, CAPN2, CASP1, CASP3, CASP6, CASP7, CASP8, CASR, CBR1, CBX7, CCKAR, CCKBR, CCNA2, CCNT1, CCR2, CCR4, CCR8, CCR9, CD38, CD81, CDC25A, CDC25B, CDC25C, CDC45, CDK1, CDK5, CDK5R1, CDK6, CDK9, CES1, CES2, CFTR, CHEK1, CHIA, CHRM1, CHRM2, CHRM3, CHRNA3, CHRNA4, CHRNA7, CHRNB2, CHRNB4, CISD1, CLK1, CMA1, CNOT7, CNR1, CNR2, COMT, CPA1, CPA3, CPB1, CPB2, CPN1, CREBBP, CSK, CSNK2A1, CSNK2A2, CTBP2, CTRC, CTSA, CTSB, CTSD, CTSG, CTSK, CTSL, CTSS, CTSV, CXCL8, CXCR1, CYP11B1, CYP11B2, CYP17A1, CYP19A1, CYP1A1, CYP1A2, CYP1B1, CYP24A1, CYP26A1, CYP26B1, CYP2A6, CYP2C19, CYP2C9, CYP2D6, CYP3A4, CYP51A1, CYSLTR1, DAO, DAPK1, DBH, DDO, DHFR, DHODH, DLG4, DNM1, DPP7, DRD1, DRD2, DRD3, DRD4, DRD5, DUSP3, DYRK1A, DYRK1B, ECE1, EDNRA, EDNRB, EGFR, EGLN1, EGLN3, ELANE, ENPEP, ENPP2, EP300, EPHA1, EPHA2, EPHA3, EPHA4, EPHA5, EPHA6, EPHA7, EPHA8, EPHB1, EPHB2, EPHB3, EPHX1, EPHX2, ERN1, ESR1, ESR2, ESRRA, ESRRB, ESRRG, EZR, F10, F12, F13A1, F2, F3, FAAH, FABP1, FABP3, FABP4, FABP5, FAP, FCER2, FDFT1, FDPS, FEN1, FFAR1, FFAR4, FGF1, FGF2, FKBP1A, FLT3, FNTA, FNTB, FOLH1, FOLR1, FOLR2, FPGS, FTO, FUCA1, FURIN, FUT4, FUT7, FYN, G6PD, GAA, GABBR1, GABBR2, GABRA1, GABRA2, GABRA3, GABRA5, GABRA6, GABRB2, GABRB3, GABRG2, GABRR1, GAPDH, GART, GBA1, GDA, GFPT1, GHSR, GLI1, GLI2, GLO1, GNPAT, GPBAR1, GPR18, GPR35, GPR55, GPR84, GRB2, GRIA1, GRIA2, GRIA4, GRIK1, GRIK2, GRIK3, GRIK5, GRIN1, GRK6, GRM1, GRM2, GRM3, GRM4, GRM6, GRM8, GSK3B, GSR, GSTK1, GUSB, HAO1, HCAR2, HCAR3, HCK, HDAC1, HDAC11, HDAC2, HDAC3, HDAC4, HDAC5, HDAC6, HDAC7, HDAC8, HDAC9, HIF1A, HLA-A, HMGCR, HNF4A, HPGD, HPSE, HRH2, HRH4, HSD11B2, HSD17B1, HSD17B14, HSD17B2, HSD17B3, HSP90AA1, HSP90B1, HSPA1A, HTR1A, HTR1B, HTR1D, HTR1E, HTR2A, HTR2B, HTR2C, HTR4, HTR5A, HTR6, HTT, ICMT, IDO1, IGF1R, IGFBP1, IGFBP2, IGFBP3, IGFBP4, IGFBP5, IGFBP6, IL2, IL6, IL6ST, IMPDH1, IMPDH2, INSR, ITGA2, ITGA2B, ITGA4, ITGAV, ITGB1, ITGB3, ITGB7, JUN, KAT2B, KCNA3, KCNA5, KCNMA1, KCNN4, KDM1A, KDM2A, KDM2B, KDM3A, KDM4A, KDM4C, KDM4D, KDM4E, KDM5A, KDM5B, KDM5C, KDM6B, KDR, KIF11, KLK1, KLK2, KLK3, KMO, KYAT3, KYNU, LAP3, LCK, LDHA, LDHB, LGALS3, LGALS4, LGALS7, LGALS8, LGMN, LIPA, LNPEP, LTA4H, LTB4R, LYPLA1, LYPLA2, MAG, MAOA, MAOB, MAP2K1, MAP3K7, MAPK1, MAPK14, MAPK8, MAPK9, MAPT, MCL1, MDM4, MET, METAP1, MGAM, MGLL, MIF, MME, MMP1, MMP10, MMP12, MMP13, MMP14, MMP15, MMP16, MMP2, MMP3, MMP7, MMP8, MMP9, MPEG1, MPG, MPO, MT-ND4, MTNR1A, MTNR1B, MYLK, NAAA, NAE1, NAMPT, NCSTN, NEK2, NEK6, NEU3, NFE2L2, NGFR, NLRP3, NMUR2, NOS1, NOS2, NOS3, NOX1, NOX4, NPC1L1, NPY5R, NQO2, NR0B2, NR1H2, NR1H3, NR1H4, NR3C1, NR3C2, NR4A1, NUAK1, ODC1, OPRD1, OPRK1, OPRM1, OXER1, P2RY12, P4HTM, PAM, PARP1, PARP10, PARP15, PCSK7, PDCD4, PDE4B, PDE4D, PDE5A, PDGFRA, PDK1, PEPD, PFKFB3, PGD, PGF, PGGT1B, PHF8, PHLPP2, PIK3CG, PIK3R1, PIM1, PIM3, PIN1, PIP5K1C, PKN1, PLA2G10, PLA2G1B, PLA2G2A, PLA2G4A, PLA2G5, PLA2G7, PLAA, PLAT, PLAU, PLEC, PLG, PNP, POLA1, POLB, PON1, PPARA, PPARD, PPARG, PPIA, PREP, PRKAB1, PRKCA, PRKCB, PRKCE, PRKCG, PRKCH, PRKD1, PRSS1, PSEN1, PSEN2, PSENEN, PSMB1, PSMB10, PSMB2, PSMB5, PTAFR, PTGDR2, PTGER1, PTGER2, PTGER3, PTGER4, PTGES, PTGFR, PTGIR, PTGS1, PTGS2, PTK2, PTPN1, PTPN11, PTPN2, PTPN22, PTPN6, PTPRA, PTPRC, PTPRF, PTPRS, PYGB, PYGL, PYGM, QDPR, QPCTL, RARA, RARB, RARG, RASGRP1, RBP4, RELA, REN, RNPEP, RORA, RPS6KA3, RXRA, RXRB, RXRG, S1PR1, S1PR2, SCN5A, SELE, SELL, SELP, SERPINA6, SERPINE1, SGK1, SHBG, SHH, SI, SIGMAR1, SIRT1, SIRT2, SIRT3, SLC10A2, SLC15A1, SLC16A3, SLC18A3, SLC19A1, SLC1A1, SLC1A2, SLC22A12, SLC22A6, SLC25A20, SLC2A1, SLC46A1, SLC47A1, SLC47A2, SLC5A1, SLC5A2, SLC5A4, SLC6A11, SLC6A12, SLC6A2, SLC6A3, SLC6A4, SLC7A5, SLC9A1, SLCO1B1, SMARCA2, SNCA, SRD5A1, SRD5A2, SSTR1, SSTR2, SSTR3, SSTR4, SSTR5, ST3GAL3, ST6GAL1, STAT1, STAT3, STK3, STS, SYK, TAAR1, TACR1, TACR2, TAS2R31, TBXA2R, TBXAS1, TDO2, TDP1, TERT, TGM2, TH, THRA, THRB, TLR4, TLR9, TNKS, TNKS2, TNNC1, TNNI3, TNNT2, TOP1, TOP2A, TPMT, TRPM8, TRPV1, TTR, TUBB1, TYMS, TYR, UGT2B7, UTS2R, VDR, VEGFA, WEE1, XDH, XIAP, YWHAG
